Source: Rummagene, which extracts columns of genes from supplementary tables. Genes are given as human symbols even where the study used another organism, and not in the table's order.

Genes (975): SUCLG1, RBBP6, YWHAG, PAK2, MED1, MEIS2, RPL12, MTHFD1, PSIP1, PPA2, IDH3A, CAPRIN1, RBM26, HEXIM1, NTPCR, FLNA, TACO1, NIPBL, TARDBP, AHSG, PSMA6, RPS12, EPRS1, UBAP2L, GTF2F1, RPRD1B, RPL15, TPI1, PMPCB, RPL7, PEBP1, HMOX2, CHMP4B, H1-10, TFAP4, PGAM5, SOX21, AASDHPPT, ALYREF, FKBP1A, JPT2, CTBP1, TRA2B, CTTN, TBCB, PHAX, ESD, KRAS, PSMC4, LGMN, AK2, ALDOA, MAT2A, RBM4, PRKAR2A, BOD1L1, RPS3A, TIAL1, DYNC1H1, BCAS2, CBX1, SF1, CALU, VIM, FLYWCH2, NCOR1, GLRX3, ALDH2, PDHB, EPB41L2, RCN2, ACLY, FOXJ3, MCM7, ZPR1, RCN1, AAMP, HTRA2, ACAT2, RPS4X, ERO1A, RPL29, SIN3A, NME2, RCC2, FKBP4, UBE2C, DDX39B, RPL27, EEA1, NUP153, GIGYF2, TPM3, UCHL1, MPST, XRCC6, PCBP2, HTATSF1, PABPC4, TCF20, YWHAB, PARP1, HNRNPK, TPR, CNN3, SRSF11, NRF1, TMOD3, EIF4H, RPRD1A, SGTA, MCM2, TCOF1, ENO1, DACH2, NAP1L4, PGM3, CIAO2B, TRIM33, WAC, PSPH, TBCA, UBQLN4, RANBP3, EWSR1, SFPQ, PDXK, HMGB2, ACTN4, CCT7, UBA1, HPRT1, PAFAH1B2, FOXP4, RPL10A, PRPF19, SMARCA4, CELF1, QSER1, RPL34, HSPA5, CSTB, FIP1L1, PRRC2A, RPS27A, TCEA1, SLC3A2, METTL3, PUF60, LSM12, DHX9, RPL32, MYL6, RAB10, ZC3HAV1, CLHC1, CBR3, FLOT1, PPP1R8, EIF4G1, TIMM8A, CYP51A1, SEC13, HSPA1B, CAP1, ZNF703, PFN1, SHTN1, ANKRD17, TKT, C1QBP, FUS, HMBS, RNF20, LMNB1, MDH2, PRPF40A, SF3B1, NUMA1, CTSC, SPDL1, CEP170, SARNP, RPL23A, GPHN, SPTBN1, RBM10, RAN, HDGFL3, HSPH1, LOC102724023, ADSL, TXNDC17, PTPRF, CCT2, DNAJC8, SNX3, TTLL12, IWS1, PHGDH, VTA1, PSMB7, CACYBP, LIN7A, RPLP0, NUP98, JUN, BTF3, PPIF, CIAPIN1, PSMC1, TRAP1, PC, MED4, AFDN, PTK7, TMF1, PCF11, UCHL3, DTYMK, TPM2, RPS3, PPP1R7, TLE3, EIF4E, HS1BP3, EIF6, RING1, TCP1, PPP2R1A, ABI1, RPL10, GSPT1, AK4, RTF1, ITGA5, SRSF1, EEF2, ZNF318, HNRNPC, RPL28, RPL23, OAT, GOLGA2, NPM3, NUP50, ZNF687, DRAP1, DSTN, RNH1, INTS10, RPS16, UBXN7, COA7, PSMA4, GPATCH8, HNRNPDL, SMC1A, RANBP1, EEF1A1, RPL21, RBM15, PGK1, VDAC2, ENAH, THOC3, STRAP, FASN, CS, SET, GORASP2, GCC2, PSMA3, RPL36A, CPSF6, HCFC1, POLR1C, KMT2D, HNRNPAB, GMPS, LIMD1, C1orf35, PAFAH1B3, GTF2A1, MRPL11, HDGF, TXLNG, PHACTR4, PPIH, H2AC20, PDIA4, RRBP1, PSMD1, XRCC5, EXOSC8, POLD2, RPL22, CHTOP, ATP5F1B, BICD2, RPL8, CAD, UBQLN2, THRAP3, RPL19, SPART, SNU13, EIF5A, ELAVL1, CORO1C, TRIM28, BRD2, HNRNPH3, ZNF207, AARS1, RBM17, NME1, FLNC, TUBB, PSMD2, GTF2I, IKBIP, NCAPH, SF3B4, UBA2, CA2, RPL5, GTF2F2, GLOD4, PPA1, GIPC1, TERF2IP, GART, PACSIN2, GRPEL1, SLC25A5, DLD, P4HB, SF3B6, ACOT13, HSPA8, DBNL, SERBP1, ZC3H18, PPIA, FLNB, LUC7L2, RABEP1, RANGAP1, MED15, PCCA, MYH9, LSM4, PSMD14, HNRNPA0, RPS24, WDR77, NUCKS1, UCHL5, LDHB, HMGCS1, PPP1R2B, HDDC3, BANF1, QKI, SF3A3, ECI2, CHD8, GSTO1, CKAP4, DAZAP1, CREB1, RPS14, TFAM, CCT6B, RARS1, RBM33, SCRN2, PDIA3, GRB2, RPS10, CCT3, POU2F1, CDC5L, GTF2E1, SLC4A1AP, CSE1L, GATAD2A, SHMT2, FHL1, SNRPA, MARS1, PTGES3, HNRNPU, ILKAP, PCNA, LARP4, MAP4, RPL18A, FAM50A, ZHX2, ATF2, PSMA5, TACC3, ILF3, SBDS, MIER1, SPC24, ABCE1, WDR1, BRD8, RPL14, ARL3, PSMD13, HSPA9, SF3A2, SRRM1, RTRAF, YLPM1, VDAC1, YBX1, TRIP6, PML, RPS20, FOXK1, SUGT1, HNRNPR, GAA, HNRNPA2B1, COPS4, DKC1, LAMTOR1, UBE2S, CD2BP2, MYCBP, SRSF5, NONO, TSSC4, CD2AP, ARID1B, LAMC1, PAF1, ASNS, NKAP, BCLAF1, ATIC, RTN3, LSM3, PARK7, ZYX, RPL13A, SMARCC2, BPNT1, DCTN2, OLA1, POLDIP3, GATAD2B, CSDE1, ERP44, PSMD9, RPS13, CCT5, RBBP4, PDIA6, RPL24, IRS4, ANP32A, FDX1, AKAP12, ETFA, SNRPA1, MKI67, PRDX1, HNRNPH1, SERPINH1, ERC1, TPM4, BAG2, NOSIP, KPNA2, SSB, CAPZA1, ATXN2L, NUDCD3, ACBD3, ALDH1B1, KLC1, SRI, TPD52L2, SCRIB, RPL18, TAB2, SF3B5, SRM, ALDOC, DUT, DNAJC7, PDE12, HGS, NUDC, RMDN1, H2BC21, ATP1A2, CDC37, GMNN, HNRNPL, PHF6, DLG1, TPX2, PNN, FOXK2, SUPT5H, TPT1, H2BC18, PGAM1, ACTBL2, GPKOW, MAD1L1, DNAJA1, RPLP1, SNRPG, RUVBL1, EIF1AX, ANXA5, TIPRL, SF3B3, UBE2M, PLIN2, GOLGB1, PRPF4, CPSF7, SRSF3, EIF4A1, SRSF2, CNPY2, RPL3, TOMM70, DHFR, HSPD1, ACAT1, RPA2, NASP, ACADSB, MAX, GSTP1, ZC3H14, TXLNA, SFXN1, PLXNB2, KATNAL2, SEPTIN2, FSCN1, FOXC1, PIN4, EPS15L1, HDDC2, DNAJB1, MCCC1, BCL7C, PCBP1, HINT1, RPL26, CHCHD3, HDLBP, PFAS, HOXA5, TOX4, PCNP, SLC16A11, MCM5, GRHPR, CPVL, CLNS1A, PCMT1, NPM1, RPL7A, PGRMC1, DNAJA2, USP7, TPM1, CAPNS1, SDF4, MCM6, DCPS, PRPS1, SYNCRIP, ARHGDIA, IMMT, PRDX6, FKBP10, CAND1, SNRPD1, MTA2, SERPINE2, SRRM2, RBBP7, PSMC6, AHNAK, PSPC1, RCC1, ADRM1, LMNB2, TPP1, NEFM, PSMB2, RPL36, RBMX, DDB1, RPS2, SRRT, RPS25, CHORDC1, SFSWAP, RPS15A, RPS18, RPA3, ZFR, GINS2, TXNDC12, ACTB, SNRPE, EEF1D, UBE2NL, SNRPC, RAD23B, PRDX2, PTBP1, MAPRE1, ZHX3, GANAB, CFL1, H2AC25, EZR, BLVRB, NCOR2, ANXA11, MARCKS, HYOU1, RPS23, GLO1, RBM3, ANP32B, ALB, RPL6, DIABLO, RPS8, SMARCC1, UBE2D3, MCM4, SNRPD3, RNF40, MICALL1, PDCD5, PBK, EMC8, YWHAQ, STMN1, CALR, DSP, TUFM, NCOA6, CAT, AKR1B1, S100A11, PLIN3, YARS1, PAICS, PRDX3, ANLN, PSMD4, SEC31A, SAP130, TUBB4B, LACTB2, BICRA, SAFB, STIP1, LEO1, PRRC2C, RIF1, EDF1, VCL, MTHFD2, SPTAN1, KIF5B, EEF1G, TXNDC5, AKR7A2, SPEN, OCIAD1, TBL1X, LUC7L3, SF3A1, CHERP, CANX, RPS19, REXO2, ASF1B, SH3GL1, HCCS, LSM8, PSMD10, DDX17, NDUFA8, RBM12, CBX3, PKM, SUMO2, IRF2BP2, IRF2BPL, NSUN2, USP5, KHDRBS1, OTUB1, RHOA, U2AF1, SEPTIN11, RPS6, HNRNPH2, UQCRH, ARF3, IRGQ, SEPTIN9, RPS5, TLE4, SRSF6, BRD4, TTC1, LDHA, HNRNPF, INIP, CCT6A, PDLIM1, DFFA, ARID1A, CLIC1, HSPA4, NUCB1, MPI, MYG1, MBD3, EMSY, GAPDH, GOLGA3, THOC7, LRPAP1, MIF, TFG, FOXP1, EXOSC1, CHD3, HNRNPD, PA2G4, TXN, PFDN5, COX5A, PABPN1, NCOA2, NUTF2, CTBP2, RPE, RBM25, CRTC1, RBM6, EIF4B, VARS1, IMPDH2, PSAT1, SUMO1, CTSB, UQCRC1, RPRD2, ELOB, APEX1, DDT, RPL27A, EIF3I, RPSA, CCT4, PPM1F, NSFL1C, PDCD6IP, ZNF608, SEPHS1, LRRFIP1, UBQLN1, HDGFL2, ZC3H11A, SSU72, BSG, SMARCE1, FKBP3, GALK1, DDX3X, AIP, DYNLL1, ATP6V1A, LONP1, SSBP1, KDM3B, VCP, ALDH1A2, TAF15, DCTPP1, TAF4, RANBP9, PSMC3, ST13, RPL17, CCT8, ACIN1, CENPF, ALDH18A1, NUSAP1, UPF3B, DPYSL2, MAP1B, SNX2, EIF2S2, WBP11, CLPB, SCD, DARS1, AMOT, PSMA1, YWHAE, ACTA1, LAMTOR5, CLTA, CSTF2T, HNRNPM, FUBP1, MYDGF, HNRNPA3, GOLIM4, AIFM1, RAVER1, NUDT5, CNBP, PPM1G, NDRG1, TAGLN2, SCAF8, MAT2B, PLS3, AHCY, CRKL, MTPN, PEAK1, SRSF9, NUCLEOLIN, CPOX, YWHAZ, RPL39, SEC16A, PRPF8, WDR33, PRKDC, NAP1L1, SCAF11, SNRNP200, AHNAK2, WAPL, RPL35, ABHD14B, RSF1, DDX1, SDF2L1, TLN1, HNRNPA1, KPNB1, HSP90AA1, KMT2A, TES, SNRPB, UBAP2, PGLS, CCAR2, UBE2T, TCF7, CCDC6, ELL, SART1, QRICH1, TUBA1B, ZRANB2, CLUH, CKB, TCERG1, HMGB3, HMGB1, KTN1, PLOD2, XPO1, CHCHD2, KHSRP, RPL30, SYAP1, CDK1, BCOR, PRKCSH, MATR3, TMPO, ECHS1, MDC1, DBN1, CPNE1, GOPC, PDLIM5, RACK1, EIF3CL, PRDX4, ATXN2, MRE11, HSP90AB1, HADH, ZNF503, CYCS, TRIP11, GNB4, RPS26, ALDH9A1, TIMCC, DYNC1LI1, IARS1, U2AF2, PALLD, STUB1, SNRNP70, DPF2, ACTN1, PABPC1, CREG1, TALDO1, CNOT12, AIMP1, BAG6, SNW1, DEK, HSP90B1, AGFG1, ZC3H4, FUBP3, CLTC, EIF4A3, RBM39, MCM3, IGF2BP1, TP53, EIF5, ADAR, LMNA, ACACA, RPL31, G3BP2, AHSA1, NUCB2, CSTF2, SRSF7, RPL13, RPS17, ZNF326, SF3B2, H2AZ2, ZC3H13, ACO2, FH, SCAF4, RBFOX3, RBM8A, PSMB6, RPL37A, TP53BP1, BAG3, RPL4
Column: 41467_2022_32689_MOESM9_ESM.xlsx-fig_4b-10min-Gene_Symbol

Genes (1015): ZNF608, TAF4, DCPS, ACO2, CS, RBM39, SRSF9, AIMP1, CBX3, INIP, HCFC1, DFFA, HMGB1, RPL29, TIPRL, RPL8, NONO, ALDH18A1, HNRNPAB, PC, RPL36A, ZC3H13, TIMM8A, BCCIP, FUBP3, PSMA5, PAFAH1B2, EIF5, MDH2, PAFAH1B3, YWHAQ, TKT, RAB10, TPM4, SCD, EEA1, PBX1, HDGFL3, ST13, DYNC1LI1, DUT, PML, DEK, CYCS, AHSA1, ACAT2, SDF2L1, PACSIN2, NUDCD3, CFL1, CCT5, AARS1, VCP, CCT3, WAPL, ACTA1, MYDGF, DNAJA1, SRSF1, CCT2, RNF20, RBM12, TPM2, PLS3, SFSWAP, AK2, FUS, ZRANB2, HSPA8, ZNF503, RPS23, EIF4A3, MCM4, SLC4A1AP, TRIP11, TRAP1, UQCRC1, PA2G4, GAPDH, GNB4, SMARCA4, SSB, VDAC1, UBA2, FOXK2, HTRA2, LONP1, NUP153, EEF2, RPL18, CHTOP, SERPINH1, SEC16A, LIN7A, FSCN1, VIM, BCAS2, SUPT5H, LGMN, RBM26, RPS12, TAB2, PHC1, ACOT13, ELOB, TFAP4, TXNDC5, POLR1C, MED15, TPX2, RPS17, MED1, CNN3, RPS10, TPM3, DPF2, PLXNB2, UBA3, STRAP, SMARCE1, EIF4G1, DNAJB1, MIER1, DHX9, SUCLG1, TRIM28, BRD8, FKBP10, GTF2F2, TCEA1, TBCA, DPYSL2, RPL7A, TUBB, NSUN2, TPP1, TALDO1, ZMYND8, BAG3, DYNLL1, PRPF40A, PSMD10, PRKDC, RBM4, PGAM1, RPL10, CTBP2, RPS8, FDX1, GPKOW, RPL21, GIPC1, HDGFL2, RBBP6, CTSB, PDLIM1, TFAM, GRPEL1, ELL, DLG1, SNRPE, NDRG1, ERC1, TRUB1, PGAM5, ALDH2, FLYWCH2, RPL23A, SCAF11, PSMC1, UBE2T, CHORDC1, UBE2NL, RPL19, DBN1, PGRMC1, HS1BP3, NUP98, GINS4, UBQLN4, HMGCS1, HSPA9, PPIH, SPTBN1, ABCE1, OTUB1, JUN, RPS3, SF3B6, PNN, ACBD3, RPS6, MPI, KIF5B, VCL, CELF1, PSMD13, KPNB1, ATIC, GMPS, SART1, IMPDH2, BLVRB, RMDN1, GOPC, RPL14, RPL36, RBM6, SNRPC, SCRN2, RAN, TPM1, TBL1X, P4HB, WDR77, KDM3B, CHD8, RPRD1A, SGTA, HNRNPU, EIF4H, LAMTOR1, LACTB2, SDF4, RPS27A, TAF15, TUBA1A, SET, RBM17, CTSC, CACYBP, EEF1G, TTC1, CLPB, HEXIM1, GLOD4, ANXA5, CEP170, NUDT5, RPL23, VPS4B, UBAP2, RPL39, MYH9, ZNF706, HSPA5, SRRM1, SPEN, YWHAB, GIGYF2, TSSC4, ADRM1, IRS4, RPS14, SLC25A5, ARHGDIA, PRRC2C, SFPQ, RPS24, PFDN1, SPTAN1, SLC3A2, TAGLN2, ATXN2, INTS10, GSTP1, SF1, MAPRE1, TPD52L2, MRPL11, PALLD, TMOD3, RPL13, CHD3, PUF60, RPS13, SYNCRIP, HDLBP, RPL4, XRCC5, GSTO1, DCTPP1, MCM7, TLE4, CPVL, RANBP9, PGLS, BAG2, PLOD2, RPL6, PSMD2, PHGDH, RPL5, ZNF326, PSME3, CRKL, BTF3, SEPHS1, GPATCH8, RBM15, GRWD1, PLIN2, GRHPR, PCF11, UBE2I, SAFB, METTL3, RPLP1, SNRPA, PEAK1, TLE3, RPS19, NAP1L1, CSTB, PGM3, TCP1, PDHB, SARNP, SH3GL1, IGF2BP1, IRGQ, RACK1, TERF2IP, RPA3, TOMM70, CALU, PPP1R2B, LSM3, LDHA, RPS2, SNX2, MTHFD1, ERP44, C9orf78, TPI1, CTTN, ADSL, GCC2, PNP, ACTB, GRB2, BANF1, PDLIM5, SF3A1, MICALL1, ANKRD17, APEX1, LMNB2, ZNF687, WDR1, PAICS, HSP90AA1, RPS26, EPS15L1, GORASP2, CTBP1, DNAJC8, UCHL3, PLIN3, BCL7C, PDXK, PPA1, DDX3X, LMNA, CAND1, HNRNPA1, U2AF1, RUVBL1, PRKCSH, BRD2, HDGF, IDH3A, FAM50A, WAC, RBFOX3, HYOU1, ZNF207, KTN1, PSMD1, TP53BP1, CD2AP, TCERG1, HNRNPL, LEO1, ERO1A, NCAPH, ETFA, FASN, YBX1, MTA2, ARL3, S100A11, RBM33, ANLN, KLC1, SERBP1, HNRNPH1, MCM3, SNX3, MAT2B, EPS15, CKB, HSPA1B, ZFR, RPS15A, LDHB, MAX, PRDX3, LOC102724023, FKBP3, PEF1, TBCB, PDIA6, NKAP, PSMD14, YWHAE, OLA1, PPM1G, ACLY, NTPCR, PCCA, NCOA6, PARK7, ATXN2L, MATR3, PRDX1, EIF2S2, GTF2I, PABPN1, PRPF8, NEFM, RPL34, YLPM1, NASP, H2AC25, NUCKS1, NUCLEOLIN, GANAB, MARCKS, TRIM33, GOLGA2, HNRNPH2, PCMT1, OCIAD1, RCN2, SPDL1, SF3B4, SBDS, SUGT1, SOX21, CHMP4B, RPL10A, RBM8A, ITGA5, BICD2, YWHAZ, H2BC21, CD2BP2, ZHX2, CLTA, TRA2B, PDCD5, TXNDC12, HSP90AB1, ADAR, PDCD6IP, CCDC6, DTYMK, CSDE1, MED4, PGK1, STUB1, NUCB1, UBAP2L, ILKAP, ATP6V1A, EIF4A1, CSTF2T, MTPN, LIMD1, AIP, ACACA, AKAP12, PSMC6, RHOA, MAP1B, GART, EIF3CL, PSME3IP1, CSE1L, RNPS1, TCF7, USP7, PHC3, STMN1, SPART, HMBS, VHL, PSMA6, COA7, AMOT, RBM22, SRSF3, RPS18, IRF2BPL, POLD2, PSMC4, GATAD2A, EIF5A, SEPTIN2, SF3B5, TUBB4B, GOLGB1, EPB41L2, PDIA3, HNRNPK, POU2F1, PRDX6, ADPRS, PRPS1, CLNS1A, CDC5L, DSP, PSPH, EIF1AX, DKC1, RARS1, AGFG1, TACO1, SNRPD3, TPT1, TXN, CPSF7, VTA1, AK4, CNBP, ENO1, PDIA4, MRE11, BRD4, SNRPB, EXOSC1, QRICH1, NSFL1C, CANX, HNRNPF, SETD7, SRSF2, CYP51A1, CHCHD3, UPF3B, BOD1L1, DIABLO, MEIS2, FOXP4, LSM4, SMC1A, CDC37, ANXA11, DHFR, HTATSF1, EEF1A1, DDX17, DDB1, PPM1F, ALDOC, FKBP4, RAI1, DCTN2, ALB, RAVER1, MYL6, C1orf35, SF3A3, TCF12, NUTF2, NUDC, MARS1, PFDN5, ACADSB, RPLP0, PRPF4, RPL32, SYAP1, XRCC6, RABEP1, PDE12, RPL17, YARS1, CLTC, CLIC1, CAPZA1, EIF4B, TXNDC17, CALR, LRRFIP1, PSIP1, SERPINE2, PHACTR4, XPO1, CAP1, NCOR1, PRDX2, ZNF703, PAK2, UBQLN2, NME1, RPS3A, EDF1, HGS, ESD, RTN3, PAF1, GALK1, IK, UQCRH, CAST, PRDX4, NRF1, SRRT, CPOX, TMPO, SCAF8, FLNC, UCHL5, CREB1, NCOA2, PPP1R8, DDX39B, TLN1, ACTN4, KHDRBS1, HOXA5, PRPF19, KPNA2, FH, GAA, DACH2, FKBP1A, DAZAP1, NCOR2, REXO2, CDK1, RBM10, UCHL1, CDKN2A, PSMC3, CCT6B, PPIA, RING1, PTGES3, H2AC20, UBXN7, USP5, NDUFA8, UBQLN1, RANBP3, PCBP1, ARID1B, CAT, RPL22, RBMX, HNRNPA0, CHCHD2, BICRA, SNRPG, RCN1, THOC3, HCCS, RAD23B, NOSIP, SNU13, RANBP1, FOXJ3, CCT6A, EIF6, STIP1, TACC3, HNRNPDL, AASDHPPT, IRF2BP2, HPRT1, SRSF5, EIF3I, SRI, TIMCC, H2BC18, PSPC1, RNF40, RBM25, LSM8, GPI, ATP1A2, PSMA4, SLC16A11, TRIP6, THOC7, NIPBL, CENPF, SF3A2, SUMO1, CNOT12, SNRNP200, RPL3, RPL35, EZR, SEPTIN11, ALDH1A2, GLRX3, PTPN11, SNRNP70, FLOT1, NUCB2, CHERP, UBA1, GSPT1, EMSY, PIN4, CNPY2, PSAT1, HSP90B1, BSG, WBP11, LARP4, EMC8, EEF1D, CKAP4, RPL7, SRSF11, CBR3, ACTN1, OAT, MCM5, ZYX, PPA2, RPS5, NPM3, VDAC2, PPIF, ASNS, HADH, DARS1, NME2, PSMD4, PSMB6, CIAPIN1, DNAJC7, FUBP1, BACC1, CREG1, PHF6, ZNF318, LUC7L3, ZC3HAV1, CCAR2, RBBP7, RBM3, CPNE1, AKR7A2, TP53, RPS25, PSMA3, KHSRP, RPL28, LRPAP1, MAD1L1, CAPRIN1, SEPTIN9, UBE2C, RPS4X, HNRNPR, SMARCC2, AKR1B1, PSMA1, ACAT1, EXOSC8, ATP5F1B, CIAO2B, NUSAP1, COX5A, NUMA1, ZC3H4, HMGB2, TOX4, FOXK1, DRAP1, FLNA, HDDC2, ANP32A, HMGB3, TIAL1, SHTN1, ALDH9A1, BPNT1, CMC2, JPT2, POLDIP3, UBE2M, ABHD14B, PTPRF, ADSS2, ECHS1, SUMO2, RPL30, SAP130, DDT, SRSF6, RPS20, SON, MORC3, COPS4, DSTN, SCRIB, SEC13, BCLAF1, RNH1, GATAD2B, SIN3A, PSMB2, PCBP2, TPR, RIF1, PMPCB, HINT1, MAT2A, ALDOA, HSPH1, TARDBP, C1QBP, PPP2R1A, SNW1, RCC1, SNRPD1, PTK7, RRBP1, LAMC1, RPL15, RPL24, AHNAK2, ACIN1, NAP1L4, SF3B3, KRAS, RPL12, NPM1, HNRNPH3, PKM, HMOX2, CLHC1, RPA2, PFN1, RPSA, H2AZ2, SF3B1, SMARCC1, GINS2, LSM12, PABPC1, RPL27, KMT2D, BCOR, RTF1, CCT8, FIP1L1, SRSF7, ARID1A, CBX1, WDR33, GOLGA3, MTHFD2, CCT7, HNRNPA2B1, TUBA1B, SF3B2, GTF2F1, PCNA, ZC3H18, SPC24, FOXC1, LMNB1, CSTF2, HNRNPD, SHMT2, ARF3, PBK, TCF20, ALDH1B1, CRTC1, GTF2E1, EWSR1, IMMT, QSER1, CAD, RPL13A, TFG, NUP50, H1-10, CAPNS1, LAMTOR5, GABPB1, PTBP1, VARS1, GLO1, RPRD1B, SRM, ZHX3, PARP1, RPRD2, UBE2S, RSF1, HNRNPM, ELAVL1, TMF1, UBE2D3, KMT2A, FLNB, AHNAK, PSMB7, ECI2, PRKAR2A, DBNL, ACTBL2, TCOF1, CORO1C, SSBP1, HSPD1, ILF3, EIF3G, MYG1, PABPC4, BCL9, ENAH, ZC3H11A, FHL1, PSMD9, TTLL12, HDDC3, DLD, SRRM2, HSPA4, TXLNG, PPIL1, GOLIM4, SEC31A, RTRAF, MYCBP, THRAP3, MPST, AHCY, ANP32B, MKI67, GTF2A1, AHSG, YWHAG, CA2, AAMP, LUC7L2, MIF, EIF4E, PRRC2A, RPL26, CCT4, G3BP2, QKI, TUFM, EPRS1, RPS16, ASF1B, SNRPA1, ZC3H14, RANGAP1, SFXN1, HNRNPA3, RPL31, KATNAL2, GPHN, RPE, SCAF4, SEPTIN8, DDX1, MAP4, ZPR1, PPP1R7, RPL18A, PFAS, ABI1, PCNP, PHAX, RCC2, RPL27A, TXLNA, ATF2, PEBP1, HNRNPC, RPL37A, MCM2, RBBP4, BAG6, TES, GMNN, AIFM1, SSU72, IKBIP, IWS1, AFDN, U2AF2, DNAJA2, MDC1, CPSF6, TBCE, FOXP1, MCCC1, MCM6, WDR26, ALYREF
Column: 41467_2022_32689_MOESM9_ESM.xlsx-fig4b-20min-Gene_Symbol

Genes (1494): NYNRIN, TOMM70, ACTN1, PRDX2, ZNF326, TOMM34, EIF3CL, UBAP2, RPL12, RPL10A, RPL14, RAD23A, HNRNPM, RPSA, PPP2CA, RPS25, LSM12, PRKCI, TLN1, RPL18, HNRNPA1, ALDH18A1, PHACTR4, ELAVL1, FUBP3, PRRC1, PMPCB, TRAP1, EIF3H, PPP1R9B, DNAJB1, GANAB, PRPS1, RBFOX3, AIMP1, LSM14A, PCNA, SRI, ACTB, GRM1, HADHA, BTF3, PRRC2A, RAB3GAP1, RAB5C, ARCN1, ZNF703, NAP1L4, HSPD1, CFL1, ALYREF, SUCLG1, PAICS, UBXN7, SASS6, DCTPP1, PITPNB, EXOC6B, ETF1, PSMA2, SNX3, RBM4, UBE2N, USP5, PTPN1, CSTF2T, TOX4, MAP1B, PPP1R12A, TAF15, TMX1, HSD17B4, BSG, QARS1, EIF2S2, DST, PDXK, TCP1, AARS2, OXSR1, ZPR1, HGS, DIABLO, PPIL1, PDZD11, FOXK2, IKBIP, PPM1G, TP53, CRLF3, NUP62, UBA1, WNK1, ALB, RPS26, ANKRD17, RPS3, RPS28, PSMC6, CELF1, GPX4, EIF5B, NOTCH1, CTSD, ZC3H11A, GBE1, ARPC4, PLAA, AKR1B1, VPS4A, DHX9, SNRNP70, TSSC4, PYCR1, SNRPF, NFS1, MCM5, GTF2I, FARSB, WASF1, NEK9, PSMC4, PDLIM1, YTHDF3, IGF2R, BAG2, RPS4X, MTX1, CCDC97, VCL, NUP210, RPL17, XPO5, WDR1, SSB, LSM6, OXR1, BLMH, CS, COX8A, GSR, YWHAQ, PHPT1, RFC2, PAFAH1B1, PPA1, EIF3L, ARHGAP17, AHSG, PHF5A, EPS15, SYAP1, RANBP6, PARP1, DHX30, BDH2, PRKAR2A, HSPH1, UBE2L3, RTRAF, GOT1, EIF1AX, SUPT5H, PSMD8, LCP1, HMGB1, AP2B1, RANBP3, LGMN, PGK1, COX5B, CTSC, DIS3, NARS1, ACTL6A, BRAP, CFAP298, UQCRC2, ZC3H15, APEH, SF3B2, SMU1, RDH10, SNRPA1, EIF3D, RPS6, DCTN2, LMNB2, SPCS2, SPAG9, UPF1, RPL28, DLD, MRPS27, GLA, CCT7, DDI2, RPS27A, BABAM1, PSAT1, UQCRH, IMMT, APOA1, FUBP1, NPLOC4, RPS15A, EXOSC7, CKAP4, RPL4, CENPF, IFT74, CAPZA1, ESD, SRP9, UBE2Z, EIF4A3, PLCB3, LARS1, NASP, CCT6B, ELAC2, PNN, TRIP11, LIMA1, NHERF1, IQGAP1, OPA1, SEC16A, COX5A, CTSB, SNRPB, DDX18, VAT1, PCNP, EWSR1, CLN5, GAPVD1, MIF, AIFM1, QKI, PSMA4, DHFR, DDB1, CCDC124, NUTF2, EPRS1, CAAP1, PGM3, GARS1, BCAP31, HNRNPA3, MTPN, RCN1, MAD1L1, PPP1R8, TMPO, H2BC18, EIF5A, MCCC1, SPART, HNRNPH2, PEPD, DYNC1LI1, NUCB2, GPATCH8, PLIN3, FIP1L1, PSMD3, G3BP1, PPP5C, WIPF2, HNRNPA0, EEF1B2, POLDIP3, PTPRF, ABHD10, WARS1, UBA2, TUBB4B, TIMM8A, PRRC2C, PRDX5, GLUD1, FKBP10, RPL36, LMNA, MTA2, TPP2, NUDC, ARHGDIA, U2SURP, COPG1, SKA3, HS1BP3, RBM10, RPL39, NUP43, CHORDC1, RRM1, LAMP1, PTGES2, SGTA, SLIRP, UBA3, XPO1, RPL26, HDDC2, ERH, SEPTIN11, NAA50, GNG12, VPS4B, PPIF, SET, ADRM1, TACO1, PSMB7, RANBP2, NME2, CYP51A1, TMEM33, RPL7, CSE1L, EEF1G, YTHDF2, DFFA, MRPL58, GOLGA2, VPS29, HDLBP, ATIC, RBM12, RBM17, RAD23B, CNBP, TSNAX, SRSF6, RBMX, CDK1, DCTN1, HIBADH, RPS8, FUS, MTHFD2, CDK2, TCERG1, AIP, CLTC, PDXP, ACAT1, LRRFIP1, PRKN, CCAR2, PA2G4, PDLIM5, PGP, TBCB, PDHA1, RBM25, ATXN2, RPEL1, FTH1, SUGP2, CPSF7, TSLIG2, TACC3, CTNND1, HK2, PTCD3, HCCS, PITRM1, SNX6, SUMO1, RPL6, KIF11, H2BC21, TRAFD1, SF3A2, CDKN2A, H1-10, GNAI2, CBR1, EEF1A1, FLNA, REXO2, PRMT5, GCC2, ALDOC, RAB10, NRF1, ABCF1, CCDC50, LANCL1, HDGF, HSPA9, CAPZB, SEC13, IRS4, AHNAK, AMOT, FKBP1A, TUBA1C, FUCA2, RAI14, HAT1, CCT4, RNASET2, ANXA6, COXFA4, H2AZ2, LUC7L2, SRA1, PSMA8, EIF2A, SAR1B, TIPRL, MYL6, PSPC1, GBA1, NAP1L1, SAFB, ATG3, DLG1, RPS18, PUM1, CPVL, RPA1, GRSF1, ATP2A2, SHMT2, CYCS, RPS11, ASF1B, PRKDC, PGD, ATP5MF, TXNDC5, TRIM28, MCM2, TMED9, RPL27A, PCBP1, WDR77, PC, VPS28, PBK, AHSA1, ATOX1, SLC25A5, KIF5B, RBM12B, STAU1, EIF1AD, TOR1AIP2, RUFY1, SMARCC1, GRHPR, STK26, COA7, BCKDHA, TTC4, GSPT1, USO1, HSP90AA1, FLG2, DNAJC7, HMOX2, ABCE1, DDT, NCOR2, HMGB2, ZYX, ZC3H4, CNOT12, TSN, NSFL1C, MUC5B, SDF2L1, SUGT1, IRGQ, PES1, RPL34, DTNBP1, RPL22, CAD, PGAM5, CCDC6, PLD3, LRPAP1, PARK7, YBX3, SMARCE1, RPL38, LOC102724023, FLOT1, HNRNPK, FH, RANBP1, MRE11, ELAVL2, STRN4, AHCY, MANF, HADHB, RAC1, ABHD14B, HDDC3, NLRP6, WBP2, HMGB3, SEC31A, BOD1L1, ATP1A1, PRMT3, CPOX, XIAP, RPS14, COPA, SAP130, LONP1, LUC7L3, TXLNG, HBS1L, EEA1, DDAH1, DAG1, ACOT13, RNH1, FAHD2A, IGF2BP3, TUBA1B, SLC16A11, EMC8, IKBKG, HSPA14, CMC2, ECI1, PCMT1, PHF6, JUN, AK2, TPM4, HOMER3, MCM7, ZRANB2, TJP1, CTBP2, MDC1, HNRNPAB, SUCLA2, PALM2AKAP2, HDHD5, CLUH, RPL7A, ACO2, GOLGB1, SARNP, PRDX1, RPS29, RPL11, USP19, ACIN1, AASDHPPT, G6PD, RPA3, RTN4, HADH, DNAJA1, YRDC, CLIC1, PACSIN3, PSMD6, MRPS28, RPL27, AKAP8L, SCRIB, DPYSL5, PDE12, VTA1, EIF3G, LARP4B, CYC1, HDHD3, NUMA1, NUP54, ENO1, MRTFB, USP9X, TOMM40, MYH10, IMPDH2, MATR3, ETHE1, CDHR2, SEC23B, LRPPRC, STRAP, RABEP1, APPL1, MAT2B, CARM1, SMARCC2, DARS1, SNRPD2, PHAX, PEAK1, PSMD4, JPT2, RPS23, SAE1, HIBCH, HYOU1, BAG6, BRD2, GIGYF2, UQCRC1, SRRM2, PDIA3, POTEE, HINT1, DSG3, PTGES3, CPSF6, TBR1, RPL15, TARDBP, CD2AP, FAM50A, RPS16, TSPO, KLC1, RPL35A, IRF2BP2, NAA15, DEK, AMOTL1, ACTR3, ADSL, KHSRP, SF3A1, RRBP1, DCP1A, PPP4C, RTCB, ANXA2, PGLS, EIF2S1, CDK4, HPRT1, VASP, SDHB, EIF3A, PFKL, SPEN, RPL32, UBE2V1, NPM1, PAFAH1B3, RPS27, WDR6, ALDH1A2, HSPE1, PFDN2, PDCD2L, DLAT, PHGDH, SH3GL1, YLPM1, HNRNPH3, IPO5, RPL13, HRNR, RBM33, U2AF2, CADM1, CYFIP2, KPNB1, ADH5, TXN, PFN2, ARPC2, PUS1, TFG, XRN2, PSMA3, FOXK1, PPAT, SAMD4B, TSPAN3, KPNA2, RUVBL2, CEP170, RPS3A, GATAD2B, RPL19, ALDH1B1, PPM1F, HSPA1B, RPL31, FEN1, GSTO1, RPL35, VIM, RPRD2, NPEPPS, SEC23A, DNMT1, TALDO1, DSG2, PSMB5, YWHAE, GLG1, RBM39, CACYBP, ATXN2L, CALD1, GGH, EEF1D, HACD3, MCM3, BAG3, HUWE1, GRB2, TPI1, ARF4, LAMC1, RPL37, SRSF7, GSTP1, NCAPH, ANXA11, LYPLA2, MYCBP, HDGFL2, NDUFAF2, TMED10, MAP2K2, THRAP3, SFPQ, UBE2D3, FARSA, STIP1, CNPY2, CAPZA2, TPD52L2, PHB1, RPN2, COPZ1, TFAP4, ERP44, APEX1, AGFG1, ALDOA, RPS13, SF3A3, DBN1, ACTBL2, LIN7C, THOP1, NOTCH2, VDAC3, SON, CHMP4B, PMPCA, C1QBP, CLPB, CCDC3, TFAM, HCFC1, UBQLN1, RACK1, NUDCD3, GIPC1, SF1, FBL, SEPTIN9, PLOD2, DDX42, NDUFA8, ASNS, NSF, PGRMC1, RPS24, DYNC1I2, UCHL1, DDX39B, USP7, DLG3, DVL2, XRCC6, ACP1, PPM1B, SNRPC, ERC1, PRDX4, RPL21, ISYNA1, CRKL, FSIP2, ZFR, NDRG1, HSP90B1, LSM8, PFN1, SNRPD1, ABRACL, SND1, ARF3, DHX15, TUBB6, TECR, GTF3C1, RAB21, PROSER2, MCM6, SRM, CASC3, ATAD3B, PCBP2, TRIM33, IGF2BP1, SDF4, RPS2, RAB1B, GLUL, QRICH1, PTBP1, H2AC20, RUVBL1, TMEM205, PAFAH1B2, SPDL1, P4HB, EIF4G1, GMPS, U2AF1, LACTB2, RCC2, RPL23, ACTN4, SNRPD3, SF3B3, FKBP4, EIF4E, TIMCC, LETM1, RBM14, UACA, RPL13A, ACSL3, LASP1, RPS5, CCT8, YBX1, HSPA13, CAND1, PAIP1, GPS1, PSAP, USP34, FKBP5, GTPBP4, FXR1, SF3B4, SYNCRIP, RING1, GOLGA4, LAMP2, SEC62, RBBP4, POLDIP2, MMS19, PVR, RPS6KA3, TMOD3, NSUN2, CYB5R3, RPL36A, SLC39A10, TKT, TLE3, CAP1, PYGL, HTATSF1, MRPL1, PSMD11, RPS12, PRPS2, COPB1, ALDH9A1, NUDT5, TUBB, CYB5B, HSP90AB1, POLR2G, FAM120A, BRD4, GNS, KTN1, AGK, BPNT1, DTYMK, FUCA1, NONO, SLC25A3, SERPINH1, PLIN2, RBM3, GAA, FKBP3, PSMD12, RPRD1B, PPP1CC, TCOF1, SPTAN1, MSMO1, GOLIM4, SHTN1, MRPS23, ACBD3, TUFM, GEMIN5, AP1G2, ZNF503, YTHDC1, ADSS2, DDX46, EBP, TRA2B, WDR33, MAPK1, PDCD6IP, RAB11A, CLINT1, SLK, DNAJA2, CLIP1, ARPC1B, EPS15L1, PGM1, GART, SLC25A1, HMGCS1, CSTB, CCT3, DAAM2, VDAC2, SNX2, GM2A, DYNC1H1, BSDC1, THOC7, RPL18A, PSMB1, VBP1, GORASP2, AHCYL1, RPL23A, MYBBP1A, DPP3, HMBS, UCHL5, CALR, HSPB1, PTK7, ECHS1, GOLGA3, ASAH1, SNRPE, RPS17, PUF60, ARMCX3, CHCHD2, ERO1A, AAGAB, UBQLN2, CTTN, LIPA, STAG2, EIF3E, NCBP1, PRMT1, LTA4H, RNF13, RNF114, XRCC5, PFAS, SBDS, STT3A, RPL24, RPLP1, KDELR1, PRDX3, NUCLEOLIN, MAP4, RPL10, MAZ, FDX1, COX4I1, EPB41L2, EIF4H, COPS6, HDAC2, ATXN10, CD276, DHCR7, ACAT2, SEC24C, CALU, FSCN1, STIM1, PRPF8, UBE2M, RMDN1, RRM2B, TNPO3, OTUB1, PSMC3, OGA, CLTA, MRPL11, ACLY, TAB1, CUL4B, IQSEC1, PSME3, EIF2S3, TPP1, RCC1, EFTUD2, RPL37A, EMD, HK1, S100A11, OLA1, IARS1, FNDC3A, NT5DC2, EEF2, ATP5F1B, FANCI, SRSF3, BAIAP2L1, GRN, ACACA, PRCP, PPIH, RAVER1, DDX21, SDHA, CAPRIN1, SLC3A2, CCT5, HNRNPDL, ENAH, LAMTOR5, MTHFD1L, SETD2, MTAP, BCAS2, RAN, CSDE1, VARS1, TIAL1, ACADM, MCTS1, EIF4ENIF1, GFPT1, CHD4, ETFA, AKAP12, CORO1C, FKBP8, CLNS1A, MAP3K8, PNP, ATP6V1A, ENPP4, LARP1, MPST, HNRNPC, REPS1, SF3B1, EXOSC4, UBAP2L, ACSL4, PTGFRN, RPS7, SSU72, COPS4, ACTA1, GALK1, BLVRB, MDH2, SP140L, PPID, SF3B5, SERPINE2, PRDX6, RBM8A, PYCR2, GGA1, SARS1, SCO2, DAZAP1, CTH, GLO1, ADAR, SUMO4, UBE2T, CCT2, NUP50, TP53BP1, CPNE1, HSPA4, OCIAD1, HNRNPU, GNB1, TBCA, AFDN, VPS35, ARL3, MAT2A, PSMC1, DPYSL2, CSTF2, NEFM, TXNDC17, DRAP1, ANP32B, POLR1C, AGL, NUP153, VKORC1, IDH2, DDX1, IDH1, PFDN5, GLB1, EIF5, DKC1, UCK2, CCDC51, NME1, DYNLL2, PSMD9, HHLA1, SNAP23, ST13, RPA2, PACSIN2, CTPS1, DDX3X, P4HA1, TM9SF2, PELO, NOLC1, CENPV, PSMD10, RBBP7, DDX19B, IPO7, AKR7A2, NPM3, PRPF40A, TNPO1, DYNC1LI2, YWHAZ, VCP, ARPIN, DIAPH2, WNK2, PNPT1, PRPF19, JAGN1, HNRNPA2B1, CREB1, SLC16A1, PDCD5, APOE, CCDC85C, SRP14, PCBD1, GAPDH, PEX19, MTHFD1, SNRPA, NRAS, TUBAL3, BRD8, GNB2, LARS2, TOR1AIP1, NUBP1, VDAC1, SPTBN1, PPFIA1, GRPEL1, SNW1, PRKCSH, CEP135, PSMB2, MICALL1, SRSF2, EDC4, DNAJC2, LDHB, MARCKS, GOPC, PKM, CHERP, CSRP2, TTC1, RPL8, CASD1, NDUFAB1, CARHSP1, SEPTIN8, CREG1, MTCH2, SERBP1, ACAA2, STRN3, RBM26, GLRX3, TIMM44, RPL5, EZR, ITGB1, MKI67, ASMTL, CAT, GOT2, HSPA5, THOC3, LAMTOR1, PML, CLPP, BICD2, EPB41L3, PDIA6, LARP4, ALDH2, SH3GLB1, PRRC2B, MCMBP, SLC25A6, PSMB6, BUB3, TTLL12, YWHAB, ARGLU1, NUP214, SGSH, IPO9, RBX1, IWS1, TBC1D4, FASN, DDX5, QPRT, PAK2, NUFIP2, PPP2R2A, TXLNA, SEPTIN2, CYB5A, UFC1, RPS21, RCN2, EIF3B, LRRC59, NUDT9, ATP5PB, EIF3I, FHL1, PSMC5, TCEA1, PSMA6, MDH1, PABPC4, FLNB, AK4, ZC3H18, KARS1, NUP98, PSPH, TTC38, CAPNS1, RANGAP1, RPL30, KIAA1671, PSMC2, PSMA1, PCCA, HNRNPR, RTN3, PABPC1, MYG1, HSPA4L, RHOA, STOML2, HOOK1, TES, ANXA1, TBCE, GPI, SYCP1, LMNB1, RPLP0, RDX, TYMS, PSMD13, SQSTM1, CSK, YARS1, AARS1, PXN, CKB, HNRNPD, CHAMP1, MCM4, MARS1, UBE2O, TAGLN2, KHDRBS1, ANXA5, HNRNPH1, TMEM236, RPL3, UBA6, PCK2, EIF4A1, PLXNB2, ANP32E, NTPCR, CRYZ, PPA2, SNX5, MYH9, SNU13, YWHAH, RPL29, EIF4B, CHCHD6, SEPTIN7, NUP93, SCP2, CCT6A, PDHB, PIN4, ELOB, SETD7, SLC4A1AP, COPS8, TPT1, RARS1, PPT1, SRRM1, STMN1, PSMD14, HNRNPL, PRKRA, YWHAG, SLIT1, RPS20, RPS10, EDC3, LSM4, EEF1E1, ILF2, ABI1, RNPEP, DRG1, ZC3H14, CDC37, LPCAT4, HECTD1, PALLD, SNRPG, TARS1, RPN1, PLS3, CLEC16A, DBNL, HNRNPF, ANP32A, COASY, GTF3C4, PREP, P3H1, LIMD1, ERLIN2, IARS2, SMC4, EDF1, API5, UCHL3, CA2, SPC24, PSMD2, CHMP6, GBA3, NAA10, PTPN11, FOXP1, KPNA3, PPIA, ZNF207, SRRT, CSNK2A1, RPS19, BLM, ECI2, ARIH1, NDUFA5, STUB1, GLOD4, CR1L, SCD, LDHA, RANBP9, BCLAF1, LBR, STAM, DUT, GPHN, DARS2, COPB2, PSMA5, CRYZL1, UGGT1, SMC2, MSN, UBE2C, NUP37, ARL8A, CNN3, TSC22D2, LMAN1, LAP3, PSMD1, PSMD7, PEBP1, ENOX1, NHLRC2, CUL1, NPC2, SRSF11, TRIP6, SNRNP200, DNASE2, TPM3, TTN, PSMB4, FLNC, CHCHD3, OAT, IDH3A, HSPA8, ACADSB, CANX, CIAPIN1, PLRG1, ILF3, PPP2R1A, TMF1, DNAJC8, MRTO4, SULT1A4, PSMF1, GDI2, TPR, NUCB1, MAPRE1, CTBP1, PTRH2, TBL1X, DDX17, PDIA4, RPS9, IFT27, RFC3, ATP1B3, GNL3, SFXN1, PGAM1, CRNKL1, ATP5F1A, ALG2, BCCIP, TXNDC12, ITGA5, TARBP1
Column: 41467_2022_32689_MOESM9_ESM.xlsx-fig_5a-N-miniSOG-Gene_Symbol

Paper: PMC9392063 (part 6 of 7)
